Paper: PMC6322970
Gene lists read by software from the paper's tables and supplementary files (Rummagene). Names were converted to human gene symbols, whatever the organism studied; row order is not kept.

Column: v1.xml-Table_1-Genotype
Genes (11): ADA, AK2, DCLRE1C, IL2RG, IL7R, JAK3, LIG4, NHEJ1, PNP, PTPRC, ZAP70
